Source: Rummagene, which extracts columns of genes from supplementary tables. Genes are given as human symbols even where the study used another organism, and not in the table's order.

Genes (5): ATP5PF, F2, F3, F5, F7
Column: 41598_2023_Article_36459.pdf-2-Unnamed_0; 41598_2023_Article_36459.pdf-3-Rock_name; 41598_2023_Article_36459.pdf-4-Rock

Paper: PMC10293192
